Paper: PMC8124085 (part 4 of 4)
Gene lists read by software from the paper's tables and supplementary files (Rummagene). Names were converted to human gene symbols, whatever the organism studied; row order is not kept.

Column: NIHMS1700548-supplement-4.xlsx-ALL_genes_C2_curated_gene_10-Unnamed_1
Caption: determined gene expression changes in the frontal cortex, hypothalamus, whole blood (Data S2 and **S3**)
Genes (148): RNF32, ZNF554, KLHL24, RBM19, ALG10B, ELAC2, WBP2, THPO, CCDC93, CRYZ, SVIP, CCDC154, PSMG4, MFAP2, GUSB, ELP3, TRIM73, OAS3, TMEM50B, ZNF397, KCTD9, KCNC3, MCOLN2, BID, SNRPC, MESP2, SLC1A7, ATG2A, IFT74, RAD54L, ACRV1, VILL, ZNF516, TBCD, SH3BGRL2, ODAD1, MAEL, SGTB, GUCA1B, RNF24, AK5, CAMK2N1, CLEC18A, MATN3, TFB1M, GATC, ALDH8A1, C8orf34, CDH2, GFPT2, CSTF1, TUBGCP2, SURF1, ZNF385A, IFFO1, ZNF677, C2orf80, C2, SLA, HEXB, MCOLN3, ZYX, ZNF749, RNF123, USP33, CYP26A1, CCDC47, UCHL3, APOA1, NOP14, IARS1, LHX6, SOCS5, DBX2, NXT1, PLEKHH2, HFM1, HDAC11, TAS2R4, SCUBE1, RINT1, DFFB, FBXL6, PPP2R1B, SNCAIP, PACRG, ATG5, FOXN3, TCTN3, ZNF470, RIF1, GEN1, SH3BGR, ZNF543, MSRB2, ISOC1, PNKD, ABCC5, BEND3, AK7, MDH1B, MLC1, STON2, UCK1, CIDEC, CCZ1, AP2B1, CAV1, MAP3K13, SYDE1, RHOD, SUSD2, MMP9, LIN28B, LIPT1, STOX1, ZNF277, ERCC8, MEPE, RCN1, UBE2E2, RGS8, ACOX2, MOBP, ZNF260, GORAB, FBXO32, C1orf50, RPL18A, KCNMB2, LAYN, GPR183, PTPN20, PRSS27, UFM1, ALG8, EARS2, PANK2, IGF1, CAT, DCST2, ZMAT3, NMNAT1, PRRC2A, GNAL, PBLD, GPR135, CACNG1

Column: NIHMS1700548-supplement-4.xlsx-ALL_genes_GO_gene_sets_9_10-Unnamed_1
Caption: determined gene expression changes in the frontal cortex, hypothalamus, whole blood (Data S2 and **S3**)
Genes (148): TMEM50B, CAV1, SNCAIP, ACOX2, ZNF749, SOCS5, RAD54L, GPR135, ZNF470, RINT1, SUSD2, CLEC18A, GPR183, UCK1, SGTB, MAEL, SVIP, ZNF677, MCOLN2, NMNAT1, GFPT2, PRSS27, RCN1, MMP9, LAYN, GNAL, ISOC1, RIF1, LHX6, IFFO1, LIPT1, IARS1, THPO, PRRC2A, NOP14, CCDC47, GUSB, ODAD1, FBXO32, PACRG, C8orf34, DBX2, UCHL3, PPP2R1B, RGS8, HFM1, GUCA1B, MESP2, ABCC5, CSTF1, ATG5, RNF32, SYDE1, PSMG4, DCST2, OAS3, UFM1, ZNF385A, RNF24, TBCD, ZYX, TRIM73, ALDH8A1, CCZ1, ZNF397, CDH2, ZNF277, CCDC93, CAMK2N1, NXT1, ZNF516, CCDC154, PANK2, TFB1M, GEN1, ALG10B, ELP3, SNRPC, BEND3, AP2B1, ELAC2, CIDEC, VILL, C5, PLEKHH2, CYP26A1, GORAB, PTPN20, IFT74, TAS2R4, SH3BGR, ZNF260, SCUBE1, STOX1, KCNC3, ALG8, MAP3K13, BID, LIN28B, HDAC11, RHOD, TUBGCP2, SH3BGRL2, ERCC8, KCNMB2, KCTD9, DFFB, CACNG1, STON2, AK7, MFAP2, CRYZ, ATG2A, WBP2, USP33, IGF1, AK5, UBE2E2, FOXN3, MEPE, EARS2, ZNF543, ACRV1, MDH1B, RPL18A, GATC, TCTN3, HEXB, CAT, ZNF554, RBM19, MOBP, C1orf50, MCOLN3, SLC1A7, ZMAT3, SLA, SURF1, MATN3, MSRB2, FBXL6, PBLD, PNKD, MLC1, APOA1, KLHL24, RNF123, C2orf80

Column: NIHMS1700548-supplement-4.xlsx-ALL_genes_C6_Onc_Sig_10-Unnamed_1
Caption: determined gene expression changes in the frontal cortex, hypothalamus, whole blood (Data S2 and **S3**)
Genes (148): ZNF470, ALG10B, CACNG1, MMP9, SNRPC, PANK2, GUSB, SYDE1, SH3BGRL2, DCST2, CSTF1, ODAD1, ELP3, CAV1, SCUBE1, ACRV1, RBM19, MATN3, CIDEC, GUCA1B, LHX6, SOCS5, GATC, FBXL6, SH3BGR, TMEM50B, ISOC1, TBCD, MCOLN2, OAS3, AK7, CLEC18A, CRYZ, DFFB, DBX2, C2orf80, ACOX2, CAMK2N1, WBP2, IARS1, USP33, ZMAT3, AP2B1, CCDC93, MCOLN3, PPP2R1B, UCK1, STOX1, LIPT1, ZNF554, SGTB, MLC1, GPR183, IFT74, SNCAIP, KCNMB2, NMNAT1, ZNF277, TCTN3, ERCC8, CDH2, GFPT2, PLEKHH2, CAT, KLHL24, RINT1, PSMG4, MAEL, ZYX, RNF123, LIN28B, MFAP2, BEND3, TAS2R4, HEXB, PRRC2A, RAD54L, STON2, GPR135, VILL, ELAC2, SUSD2, HFM1, ZNF749, ATG5, CCDC154, PRSS27, SLA, RGS8, MOBP, C1orf50, FBXO32, PNKD, PACRG, ZNF543, RCN1, UFM1, UBE2E2, PTPN20, C6, MESP2, PBLD, HDAC11, ZNF385A, ABCC5, SLC1A7, MDH1B, MEPE, SURF1, RHOD, CCDC47, NXT1, KCNC3, ATG2A, ALDH8A1, TUBGCP2, LAYN, EARS2, AK5, RPL18A, IFFO1, C8orf34, RNF24, APOA1, NOP14, CYP26A1, TRIM73, UCHL3, FOXN3, GNAL, ZNF260, TFB1M, CCZ1, RIF1, MAP3K13, ZNF677, RNF32, THPO, GORAB, ALG8, GEN1, BID, ZNF516, IGF1, KCTD9, MSRB2, ZNF397, SVIP

Column: NIHMS1700548-supplement-4.xlsx-Whole_blood_genes-gene
Caption: determined gene expression changes in the frontal cortex, hypothalamus, whole blood (Data S2 and **S3**)
Genes (300): FBXO48, KANSL1, MYB, SUCLG1, ELF3, LILRA1, C1QL3, L3MBTL3, SELL, FBXO38, THAP7, TRAP1, HEXA, METTL8, MAP3K11, UNC119B, TNFSF12, NUP43, LAT, UAP1L1, COX6B1, DYNC1I2, DIP2A, HOXB9, TMCO1, SAPCD2, GALK2, NOMO3, MED24, HPGD, ISCA2, KDSR, KCNE1, IRF2, DLC1, RAB38, RPL8, SETBP1, RNF138, SUZ12, FBXO28, CPEB2, PFKP, RNPEP, STARD10, LDLRAP1, BLTP3B, PTGR3, RTN4IP1, TNNT3, CFAP68, UBA7, CHPT1, ATP6V0B, ETV6, RAB11FIP4, SMAD5, SH3RF3, UBE2J1, DPY19L2, CREBL2, FBXO25, QSER1, ZNF830, RPL29, SLC22A1, ATP6V1C1, VAMP5, ZNF793, FASN, CDC42EP1, ADAD2, TP53INP1, SPRY1, SPP1, IK, CD3E, PF4V1, MAN1A1, ZNF34, TEX30, NTAN1, MRPL2, PALS1, INSL6, CRYZ, PHACTR2, TCP11L2, PRX, TMEM121B, ITPRIPL1, LTBR, B3GALNT2, GLYR1, OCLN, NCR1, TBX19, KIF26A, ANKRD35, ARG1, HERC6, DPH6, FBN1, DCHS1, MRI1, BCHE, PDE2A, DCLRE1B, NPTN, RASL11A, FTSJ3, ST3GAL4, DEF8, DAXX, VPS26A, ATL2, EDDM3A, ZNF790, MX2, SLC24A3, ZC3H12D, ARHGAP33, TGFBI, ATG13, DDX5, KLK1, SPAG7, HIPK2, DRC3, APOL1, CCDC126, BTBD2, CEP95, TRIM69, ILRUN, MED22, TOMM40L, IFI35, SUGP2, MAN1B1, GIT2, LRRC8B, TCIRG1, MYH3, FSIP1, KLRC1, GSDMD, TCAIM, PSMB7, ADPRH, NTSR1, STK24, BBS4, HYI, EXT1, MARCKS, PDK4, SFRP1, HSD17B7, CCDC28A, PKD2, DBNDD1, P3H2, NCMAP, ZNF273, GPR35, MRPL14, CCZ1B, KCTD10, AK8, LIPM, CCDC15, PLA2G4C, GBA1, PPP1R3E, HDHD2, OXA1L, MTR, ANKK1, UPK1A, C15orf40, ODAD1, PIGM, ULBP1, ARL17B, MNDA, MIOX, EPHA4, C1GALT1, SNAP47, SURF6, SDF4, MRPS10, PARP12, MOCS2, ASF1A, SELP, ARL5B, DDRGK1, ENOSF1, COLGALT1, PTPRA, ARHGAP24, GLIS3, DIPK1B, RXRA, MED23, SERPINA12, CC2D2A, RASSF3, PPP2R1A, ADI1, SCAP, PKIA, SIDT2, PGAP3, RAC1, PPP1R14C, CREG2, C1QTNF7, OLFM4, MICAL2, CHRNG, LCN8, GPR153, DAPP1, BZW2, CCDC57, ADH5, HS3ST3B1, FCHO2, PACRGL, COPS8, TNFRSF10D, AASDH, TMEM50B, ALDH2, PCBD1, MCAT, CPNE9, ZNF547, ELOVL7, HBG2, GPR108, HOXC9, SMARCD2, LGALS2, SRRM1, NSF, TMEM260, LONP1, TCP11L1, FUCA2, PLCB2, N4BP2, KCTD20, HBS1L, PROZ, CHORDC1, SDR39U1, KCNMA1, DCLRE1C, CD180, FNTB, ARL17A, GNAQ, NFKB1, GUCA1B, CASTOR1, TMEM209, HPD, ADRB1, PPFIBP2, PDCD2, CLK1, EXOSC7, NDUFB1, DNAJC12, KLRC3, SLC9D1, AIG1, ADAP1, TONSL, BLTP3A, DEPTOR, GNG2, GIMAP4, LMF1, RAB31, SEC23IP, ITCH, PPP2R1B, ZBTB6, ING5, UBE2E2, RABGAP1L, PON2, LYRM4, ZNF318, IL11RA

Column: NIHMS1700548-supplement-4.xlsx-All_genes_C2_curated_gene_s_2-Unnamed_1
Caption: determined gene expression changes in the frontal cortex, hypothalamus, whole blood (Data S2 and **S3**)
Genes (288): SRRM1, NPTN, HS3ST3B1, ZBTB6, TRIM69, ELOVL7, LCN8, UBE2J1, KCNMA1, ARHGAP33, C15orf40, GIT2, PPFIBP2, TNFSF12, SIDT2, MYH3, ARG1, ADH5, ZNF793, PLCB2, DNAJC12, LRRC8B, DAPP1, C1QTNF7, CHORDC1, INSL6, SDR39U1, GUCA1B, NOMO3, SERPINA12, LILRA1, HPGD, ENOSF1, IFI35, SETBP1, DIP2A, MIOX, SPRY1, KLK1, SPP1, FASN, HOXC9, MAP3K11, ODAD1, MOCS2, OLFM4, DLC1, CC2D2A, KIF26A, CREBL2, TCIRG1, IRF2, SUCLG1, SELL, PPP2R1B, DYNC1I2, CCDC57, PDK4, HPD, APOL1, MED22, RAB38, FSIP1, ADI1, RTN4IP1, GNG2, TNFRSF10D, CCDC15, RAB11FIP4, UAP1L1, EXT1, CREG2, ZC3H12D, HBG2, TRAP1, SEC23IP, PF4V1, PPP1R14C, PLA2G4C, HBS1L, HEXA, PCBD1, GPR35, ALDH2, KLRC3, PDCD2, LGALS2, HYI, SUZ12, DEPTOR, FBXO28, KDSR, TCP11L1, DRC3, ADRB1, SH3RF3, BTBD2, THAP7, ITCH, GLYR1, IL11RA, TMEM50B, TOMM40L, EXOSC7, RABGAP1L, CLK1, ATP6V1C1, AASDH, ZNF830, VPS26A, ATP6V0B, KCTD10, ST3GAL4, ZNF273, CCDC126, NTSR1, KCTD20, UPK1A, RXRA, ITPRIPL1, MRI1, C1GALT1, IK, CHPT1, SMAD5, CCDC28A, FBN1, SNAP47, GALK2, FTSJ3, ATG13, UNC119B, TCP11L2, BZW2, CFAP68, KCNE1, C2, N4BP2, BBS4, RAC1, ADAP1, PACRGL, BLTP3B, RNF138, MRPS10, SFRP1, MARCKS, ANKRD35, LTBR, CEP95, PKD2, HERC6, NTAN1, RAB31, EPHA4, TONSL, CD3E, MYB, LDLRAP1, CHRNG, SCAP, ZNF318, RASSF3, PHACTR2, SUGP2, FBXO38, CDC42EP1, GPR153, RNPEP, DCLRE1C, HDHD2, DBNDD1, FNTB, COX6B1, CPNE9, RASL11A, GBA1, TBX19, TGFBI, PROZ, AK8, OXA1L, STK24, LONP1, QSER1, GSDMD, CRYZ, MRPL2, DCHS1, ISCA2, GNAQ, GLIS3, ADPRH, PSMB7, ING5, UBE2E2, NCR1, P3H2, RPL29, FCHO2, ZNF34, ATL2, LAT, MRPL14, NUP43, CASTOR1, STARD10, DAXX, TMEM121B, C1QL3, MICAL2, L3MBTL3, HSD17B7, TMCO1, BLTP3A, NSF, SMARCD2, VAMP5, DDRGK1, ANKK1, SLC24A3, PARP12, PPP2R1A, EDDM3A, AIG1, FBXO25, CD180, ULBP1, ADAD2, TNNT3, PON2, KLRC1, GPR108, PFKP, BCHE, PKIA, SLC9D1, TMEM209, MX2, RPL8, MCAT, LYRM4, MED23, B3GALNT2, SURF6, PALS1, ARL5B, ILRUN, GIMAP4, ARHGAP24, PTGR3, PPP1R3E, ZNF547, SDF4, MAN1A1, ETV6, DEF8, SELP, MTR, DCLRE1B, MNDA, NFKB1, ASF1A, METTL8, HOXB9, PIGM, DPY19L2, OCLN, CPEB2, SLC22A1, ELF3, COPS8, MAN1B1, MED24, LMF1, DIPK1B, DDX5, PDE2A, HIPK2, FUCA2, NDUFB1, SPAG7, PTPRA, UBA7, PGAP3, PRX, TP53INP1, ZNF790

Column: NIHMS1700548-supplement-4.xlsx-All_genes_GO_gene_sets_2-Unnamed_1
Caption: determined gene expression changes in the frontal cortex, hypothalamus, whole blood (Data S2 and **S3**)
Genes (288): PDE2A, CHRNG, MX2, L3MBTL3, DDRGK1, MRI1, BLTP3B, OXA1L, TMEM209, CRYZ, PON2, LMF1, METTL8, GLYR1, CDC42EP1, TOMM40L, C1QL3, NTSR1, SERPINA12, CD3E, DCLRE1C, KLK1, ARG1, MAN1A1, FUCA2, ARHGAP24, KCTD10, COX6B1, TMCO1, GSDMD, HOXB9, PACRGL, ARL5B, PFKP, MED24, RAB31, ANKK1, ZNF34, MICAL2, ELOVL7, MYH3, ADRB1, NOMO3, RASSF3, TNFSF12, ZNF793, AASDH, HOXC9, EXT1, PHACTR2, INSL6, SNAP47, ZC3H12D, DAXX, ALDH2, MED23, TCP11L2, PLCB2, ULBP1, TCP11L1, GBA1, PPFIBP2, PROZ, SIDT2, EXOSC7, MAN1B1, RAB38, CHORDC1, FBXO25, PGAP3, SLC9D1, PARP12, ADI1, MCAT, NPTN, VPS26A, SPP1, DNAJC12, AK8, B3GALNT2, GPR108, CEP95, DIP2A, PTPRA, DLC1, ENOSF1, STK24, HS3ST3B1, HYI, EPHA4, SUGP2, ELF3, DAPP1, ZNF830, ADPRH, ADH5, CASTOR1, KCNMA1, HERC6, SFRP1, RPL8, PDK4, RNF138, ANKRD35, MNDA, UBA7, TONSL, HEXA, CHPT1, NDUFB1, SUCLG1, MARCKS, MAP3K11, RXRA, IL11RA, ATP6V1C1, TBX19, TNNT3, CREBL2, SEC23IP, PDCD2, ARHGAP33, IK, RAB11FIP4, THAP7, HBG2, ZNF547, SELP, C5, KCNE1, P3H2, SETBP1, RTN4IP1, DIPK1B, ETV6, GNAQ, PPP1R14C, RPL29, CLK1, FBN1, MRPS10, GIT2, BZW2, SUZ12, BTBD2, KLRC1, FBXO38, MED22, DBNDD1, SELL, RASL11A, SDF4, APOL1, RNPEP, PKIA, GLIS3, HPD, C15orf40, ILRUN, ASF1A, IRF2, ATP6V0B, HPGD, UBE2E2, PALS1, CD180, FASN, CPEB2, UPK1A, MTR, ZNF790, SPRY1, DEPTOR, GALK2, TRAP1, EDDM3A, MRPL14, PPP2R1A, CPNE9, TRIM69, CCDC126, ING5, CREG2, STARD10, NCR1, CC2D2A, DDX5, SH3RF3, FCHO2, GNG2, SURF6, LILRA1, LRRC8B, OLFM4, COPS8, NFKB1, ZBTB6, DRC3, SLC24A3, IFI35, SCAP, HSD17B7, PIGM, SLC22A1, ADAP1, BLTP3A, GPR153, SPAG7, CFAP68, DYNC1I2, CCDC57, ISCA2, TNFRSF10D, ITPRIPL1, MIOX, PCBD1, NSF, KCTD20, LDLRAP1, LCN8, UAP1L1, LTBR, PSMB7, HDHD2, NTAN1, SMAD5, ADAD2, TP53INP1, PPP1R3E, MYB, LYRM4, DPY19L2, TMEM50B, GPR35, BCHE, DEF8, UNC119B, PF4V1, ODAD1, NUP43, TMEM121B, PPP2R1B, N4BP2, CCDC15, DCHS1, KDSR, LGALS2, OCLN, AIG1, SMARCD2, C1QTNF7, ST3GAL4, RABGAP1L, SDR39U1, KLRC3, PTGR3, BBS4, C1GALT1, FBXO28, UBE2J1, FNTB, DCLRE1B, MOCS2, HIPK2, PRX, HBS1L, CCDC28A, ZNF273, VAMP5, ZNF318, FSIP1, GIMAP4, KIF26A, GUCA1B, ITCH, ATL2, LAT, ATG13, MRPL2, RAC1, LONP1, QSER1, TGFBI, TCIRG1, PKD2, FTSJ3, SRRM1, PLA2G4C

Column: NIHMS1700548-supplement-4.xlsx-All_genes_Oncogenic_Signature-Unnamed_1
Caption: determined gene expression changes in the frontal cortex, hypothalamus, whole blood (Data S2 and **S3**)
Genes (288): CLK1, BLTP3A, VPS26A, GLYR1, EDDM3A, OXA1L, OLFM4, NOMO3, ARHGAP33, FBXO38, MCAT, ANKK1, NDUFB1, PKD2, LGALS2, COX6B1, BZW2, MIOX, ASF1A, KCTD20, KIF26A, ZNF790, NSF, DEF8, LMF1, RABGAP1L, FASN, ETV6, IFI35, VAMP5, BTBD2, MYH3, PSMB7, CHPT1, ZNF793, SCAP, CREG2, ZNF830, MED22, ZC3H12D, ULBP1, TCP11L2, SUGP2, PIGM, PALS1, INSL6, CHORDC1, DYNC1I2, HPGD, UPK1A, SURF6, MICAL2, L3MBTL3, ZBTB6, DDX5, PHACTR2, MOCS2, DBNDD1, ODAD1, ARG1, DLC1, CCDC126, MRPS10, PF4V1, MAN1B1, PPP2R1B, PON2, PLCB2, PPP1R3E, SRRM1, PROZ, NUP43, FNTB, ENOSF1, SPAG7, LONP1, DIPK1B, DNAJC12, LRRC8B, UBE2J1, NTAN1, NFKB1, MRPL2, N4BP2, BLTP3B, ST3GAL4, IL11RA, TGFBI, GALK2, PPP2R1A, SPP1, DAPP1, HERC6, THAP7, NTSR1, PKIA, SMARCD2, FBXO25, HIPK2, MRI1, PFKP, KCTD10, TNNT3, APOL1, CHRNG, SUZ12, MARCKS, PDK4, ATL2, RXRA, ADPRH, HPD, RTN4IP1, KLK1, ADRB1, METTL8, UBE2E2, PTPRA, DCLRE1B, DIP2A, MYB, FBXO28, UNC119B, LYRM4, STARD10, NPTN, TMEM121B, TCP11L1, UAP1L1, DCHS1, HSD17B7, FSIP1, SELL, FCHO2, HEXA, CCDC15, ADAD2, KCNMA1, PGAP3, GBA1, MNDA, ALDH2, EXOSC7, PACRGL, TNFRSF10D, MAN1A1, ELF3, SETBP1, C6, COPS8, SEC23IP, RAB31, C1QTNF7, BBS4, DAXX, GIMAP4, C1GALT1, C1QL3, LTBR, SNAP47, ADAP1, RAC1, IK, OCLN, QSER1, C15orf40, RNF138, GSDMD, DEPTOR, GPR108, ZNF273, SIDT2, SUCLG1, ITCH, ATG13, HYI, ATP6V1C1, TMEM50B, HOXC9, PPFIBP2, CASTOR1, DCLRE1C, AK8, AASDH, KLRC3, HBG2, RASSF3, DPY19L2, CCDC57, RPL29, SLC9D1, DDRGK1, GNAQ, TCIRG1, TOMM40L, CDC42EP1, EPHA4, GLIS3, B3GALNT2, PDE2A, MTR, GNG2, SDF4, SDR39U1, SERPINA12, PARP12, ZNF318, GPR153, ELOVL7, PTGR3, RNPEP, TRIM69, TMEM209, PPP1R14C, FUCA2, HBS1L, SMAD5, ANKRD35, HOXB9, IRF2, HDHD2, PCBD1, PDCD2, AIG1, ZNF547, CD180, SFRP1, ING5, SPRY1, CEP95, CREBL2, TONSL, TNFSF12, RPL8, LILRA1, KLRC1, CRYZ, FBN1, TBX19, MED24, CPEB2, SELP, RASL11A, SLC22A1, PLA2G4C, CPNE9, HS3ST3B1, EXT1, LDLRAP1, ISCA2, RAB11FIP4, UBA7, ARHGAP24, ARL5B, GPR35, MRPL14, MAP3K11, GIT2, RAB38, LAT, CCDC28A, TMCO1, KDSR, ATP6V0B, SH3RF3, ITPRIPL1, BCHE, ZNF34, STK24, CFAP68, CC2D2A, DRC3, SLC24A3, MX2, TRAP1, GUCA1B, ILRUN, P3H2, NCR1, PRX, LCN8, KCNE1, MED23, ADI1, ADH5, CD3E, TP53INP1, FTSJ3

Column: NIHMS1700548-supplement-4.xlsx-All_genes_C1_chromosome_locatio-Unnamed_1
Caption: determined gene expression changes in the frontal cortex, hypothalamus, whole blood (Data S2 and **S3**)
Genes (287): CLK1, EXOSC7, DYNC1I2, ODAD1, IK, TNNT3, MRPL2, TCIRG1, ZNF793, PPP1R3E, HBS1L, SLC24A3, STK24, DIP2A, PDE2A, MAP3K11, TNFRSF10D, C1QTNF7, UBE2J1, SPAG7, SDR39U1, BBS4, SRRM1, UPK1A, BCHE, DCLRE1C, INSL6, SCAP, ISCA2, ATP6V0B, ST3GAL4, DAPP1, ETV6, GPR108, GSDMD, KLRC1, SUZ12, RPL8, MYH3, ADAP1, HEXA, CCDC57, ATP6V1C1, UAP1L1, KDSR, PLCB2, MICAL2, GPR35, PPP1R14C, PROZ, BTBD2, RABGAP1L, RAB38, KCNMA1, ADH5, SNAP47, B3GALNT2, SFRP1, NSF, FNTB, TRAP1, SELL, NCR1, HYI, TNFSF12, COPS8, PKD2, SETBP1, HIPK2, MNDA, LAT, CHORDC1, DEF8, ILRUN, LGALS2, DBNDD1, GIMAP4, PF4V1, C1QL3, ELF3, ANKK1, GIT2, ITPRIPL1, CREG2, CCDC28A, MRI1, PPP2R1B, ALDH2, TMEM209, RTN4IP1, GNG2, OLFM4, NTAN1, DRC3, HOXB9, DPY19L2, MED23, MTR, PGAP3, ADAD2, KCTD20, CCDC126, HPD, RNPEP, PACRGL, ZNF318, MED22, ASF1A, PDK4, C1GALT1, PPP2R1A, CASTOR1, ULBP1, MAN1A1, DCLRE1B, UNC119B, PRX, FUCA2, DDRGK1, SUCLG1, CPNE9, ZNF34, VAMP5, RASL11A, ATG13, OCLN, CFAP68, TONSL, CC2D2A, PKIA, CPEB2, HOXC9, ITCH, PTGR3, NTSR1, DDX5, HERC6, TMEM50B, COX6B1, LTBR, ADI1, PALS1, SH3RF3, RAB11FIP4, N4BP2, RAC1, FBXO38, ZNF790, GLIS3, ZBTB6, GNAQ, ZNF830, TCP11L2, RASSF3, IFI35, SLC9D1, NPTN, QSER1, LRRC8B, GBA1, CRYZ, GPR153, AK8, DNAJC12, TOMM40L, THAP7, PSMB7, ARHGAP33, SURF6, OXA1L, PIGM, TBX19, RPL29, P3H2, LCN8, MRPS10, FBN1, DEPTOR, TMEM121B, RXRA, UBA7, MAN1B1, MX2, LMF1, CDC42EP1, ING5, DAXX, HBG2, PPFIBP2, MRPL14, SPRY1, IRF2, C15orf40, SMAD5, FSIP1, ADRB1, KCTD10, GALK2, TMCO1, ZNF273, CEP95, FBXO25, TGFBI, MIOX, NFKB1, GLYR1, PDCD2, KCNE1, SERPINA12, HS3ST3B1, AASDH, AIG1, PTPRA, ENOSF1, L3MBTL3, LDLRAP1, KLRC3, SMARCD2, LILRA1, PHACTR2, KLK1, IL11RA, SIDT2, PARP12, SDF4, ZNF547, HSD17B7, HPGD, METTL8, ZC3H12D, PLA2G4C, RNF138, UBE2E2, NDUFB1, CREBL2, SELP, SEC23IP, SLC22A1, TP53INP1, CHRNG, EXT1, ELOVL7, CCDC15, ATL2, MOCS2, LONP1, TCP11L1, DLC1, MED24, VPS26A, APOL1, DCHS1, FBXO28, STARD10, SUGP2, CHPT1, ARHGAP24, SPP1, KIF26A, EDDM3A, NOMO3, DIPK1B, FCHO2, PON2, BZW2, ANKRD35, CD180, MARCKS, FTSJ3, PFKP, GUCA1B, EPHA4, ADPRH, BLTP3B, TRIM69, ARG1, HDHD2, RAB31, ARL5B, FASN, NUP43, BLTP3A, PCBD1, MCAT, MYB, LYRM4, CD3E

Column: NIHMS1700548-supplement-2.xls-Hale_Hydro_SupplementalDataFile-gene
Caption: status and the distribution of association p values varied across neurological tissues (Figure 3A; **Data S1**)
Genes (1196): TBCE, GUSB, RPS17, KNCN, CRYGA, PRR5L, OR2L13, G2E3, OTUD4, ALB, TTF1, SNTG2, HACD3, RFTN1, CUL5, DUS3L, NDST1, PTCD2, VPS29, DEPP1, TNIP1, PRPSAP2, KIAA1958, TBCD, ZBTB7B, MRRF, ENTREP3, ZNF470, ZNF221, IFITM3, HAUS1, OGN, ADRA1D, GEN1, CCDC180, GNAI1, GTSF1, FBXO15, TTC7B, MED7, GAS6, ERGIC2, CDK5R1, FAT1, DESI1, U2AF1L4, KANSL1, ATG2A, FBXW7, ARF3, DISP1, ZYX, ANXA3, NMT2, ZCCHC2, GTF2H2, ZNF550, KIF18B, IFFO1, PBLD, LHX6, SH3D19, PSORS1C2, CFB, ZNF707, SUMO3, DRD1, TMEM33, KATNAL1, TRAPPC13, TYW3, IMP4, OR2L2, EBAG9, SERP2, RIC8B, CPSF2, CTSB, KCNMB2, CHRFAM7A, DNAH9, DICER1, SCMH1, TNNT3, ZNF248, THPO, CCDC154, TRMT112, SNED1, GMPR, IGF1, LRRC8B, DLD, ATR, SLC35E2B, FAHD2B, OTUD6B, ABHD12B, CES1, C2orf72, CNEP1R1, MAP4K1, SYCE2, GUCD1, ANKEF1, EPHA1, FRS3, GFPT2, DZANK1, STON2, HEXB, CHGB, FAAH, APC2, VHL, SLC8A2, FGFR4, TOP6BL, PPP1R7, MXI1, ARL6IP6, DBT, PCBP3, ATRIP, EPOR, PDCD5, EHMT1, ALOX5, CDK7, MCM6, CCDC93, THRB, KCTD9, DOT1L, RPL29, TRIM13, CAND1, SAMD12, CDK19, LRMDA, CA11, CLGN, CES4A, LINGO1, PDS5A, ZAR1, ING5, LAMB3, CUBN, ITPRIPL1, PRORP, BAZ2B, NOMO3, ODAD1, STX2, RAC1, GRIN2D, OVOL1, SURF6, CDYL, TIMM29, IGSF22, C1QTNF7, SUPT20H, SAP18, KRT25, YTHDC2, BLZF1, RPL7A, ADPRH, EPRS1, TMEM176A, TAS2R46, POP5, RCN1, PCDHB12, ATG4B, TMEM167A, CEP57, ACY3, SYDE1, ITGBL1, IFT74, SNRPC, TRAPPC5, ANXA5, ROCK2, FGFBP2, ZNF670, MRPL57, CRCT1, RFX2, RWDD4, MTRF1L, GOLGA8N, CORO1B, SLC39A5, MSH4, EVL, CALHM2, GNRH1, SEC22A, FBXO27, C11orf91, CHPT1, DSE, UCHL3, PCLAF, CCDC43, LZTS1, MATN2, PLEKHJ1, SAXO5, HGH1, ACADS, NEK10, EARS2, CHCHD1, MTHFD1L, ASTN2, FXYD3, RREB1, PMP2, RFLNA, SCO1, DGKQ, QTRT1, CPT1B, COL6A3, NCF4, PPM1B, ATOH8, SERPINC1, NBEAL2, TPCN2, FEZF2, FPGS, NUDT16L1, IGHMBP2, CGB2, MOGS, CAPZA2, C8orf34, ISOC1, TRAF1, SUSD1, NUDT7, PRPH2, DCK, TMEM35B, MT2A, PSTK, CREG1, NUDC, RFT1, TBC1D17, SUMF2, ADGRV1, BAIAP2L2, LPCAT2, C2orf69, ARSJ, TMEM218, PDZD7, TMED5, CRHR2, GRAP, SQLE, CASTOR1, ACKR4, CACNG6, BBS2, MIER3, APCDD1, NDUFB3, MED19, LTBR, LIPT1, YIPF1, ACAA1, PPIC, DTNB, CDH26, HSD11B2, EID2, TAFA5, PRR13, DHODH, MIDEAS, HBS1L, LCN12, NUP43, ZNF326, SPTLC2, SLFN11, PLIN1, ORAI2, REXO4, ALDH8A1, THEM6, NLGN1, CNGA1, EMILIN3, RHOT2, ZFP28, G0S2, CRYZ, QTGAL, NXT1, CCDC181, OSR2, PRSS27, MTREX, BRAF, PCDH12, FLNB, TAS2R4, IL32, AMH, PXDN, TTC12, DAGLA, CCBE1, LSG1, ALKAL1, BGLAP, SIGLEC14, RAB6C, COG4, CDH2, IRF6, EID3, CACNA1C, BARD1, DEDD, IFT88, NMNAT1, MAP3K10, ANKRD35, SLC45A1, AMIGO1, GPR183, SRSF9, CCDC136, ACTR3C, PYROXD2, MRS2, URB1, MAP3K19, RNF149, RAD9A, CHORDC1, BAP1, PANK2, BRF2, MAP3K13, TOR4A, PROSER3, IQSEC1, GPRIN2, ANKRD65, ZNF445, KLF7, ZFP30, WHRN, RALB, TMIE, GINM1, CEP20, RIIAD1, RCCD1, PTPRK, ADH1B, FBXL6, EXOSC8, ETV1, RMDN2, AK5, MCOLN3, KATNIP, SPATA7, PI4KA, CD82, SLC30A9, ULBP2, SULT2B1, PDE6H, ATP12A, PFKP, NAT9, CYBC1, CCDC57, MST1R, MARK1, ALDH18A1, EPOP, NCEH1, CNTN6, ZNF516, VPS33A, CAB39L, TRPV6, AK7, RBM19, TAGAP, RPL31, ST6GALNAC2, SARDH, UNC5D, LONP1, DYM, YY1AP1, NAPG, LCA5L, RECQL4, RSPH1, CLCN7, SLC35F5, PAK4, TNFSF8, C2orf68, CASP8, DNAH2, CDK3, ATP5PO, CCDC174, KLHL24, POLR2E, SFTPA2, IFT27, ABCB4, LYRM2, MROH8, WWP2, BBS4, GATC, CENPO, SLC25A16, TADA1, MYZAP, ACTN2, SLC16A3, ARCN1, PROZ, UFM1, INHA, IAH1, POLR2C, KIF25, CXCL10, CIDEC, GBGT1, ROPN1B, PNKD, P2RY14, C1orf50, WASHC3, ASTN1, CABP4, CCDC146, NBPF9, OPCML, PRRC2A, CATSPERG, SURF1, LSM1, TRIM69, DMRT2, PSMD5, ADAM20, OGFOD1, WDR3, CENPK, ZNF138, CNKSR1, COLEC11, EEF1AKMT1, ZC2HC1C, RINT1, KLHL7, ARVCF, APOL4, CCDC137, TYW2, SNX27, ADRA2A, STOX1, NOP2, SNRPN, TTC38, CLPS, RAB38, RPL28, CORO7, ASB13, ACAT1, CILP2, TGOLN2, RAD54L, CAMK2N1, SPTSSA, RNF215, SNCA, MESP2, PLEKHM2, RAB11FIP5, RUSC1, SP9, ZNF430, RNF115, ZMAT3, DCST1, SDR42E2, ACY1, HSD11B1L, METTL14, RPLP1, FSD1, TTLL2, LAYN, GSTP1, TTLL9, TSPAN9, KCNC3, ANAPC15, SORBS3, ZNF397, LAMC2, FJX1, BFSP1, RBIS, ENPEP, DUSP5, IARS1, CA13, GOLGB1, CYP26A1, KCNJ3, RPL18A, CALHM3, CBR4, IL27RA, YWHAH, SKA3, GCOM1, FIRRM, SQOR, NUBPL, SGTB, PDLIM5, VILL, FCER1A, GOLGA8M, VCPKMT, CAT, VAMP5, DLX1, NAXD, ZNF398, CALCRL, CDH18, RARRES1, MC1R, RPL24, AKR1C2, ORMDL3, RPP14, DPYSL2, COQ5, SERPIND1, FAM120A, DTYMK, FBXO32, TNNC2, SCYL1, RNF135, UTP18, BCL6B, PCDHB5, C2CD3, CALML6, FCGBP, C2orf15, GAL3ST3, FOXJ2, KCTD21, SLC24A5, B3GAT3, PRSS37, GCLC, POLA2, CBL, TIMM22, RHEB, RAET1G, GPHRA, ARHGEF33, SLC12A4, TRMU, PGM2, DUOXA1, OXA1L, CLCC1, TMPRSS4, CRY1, TMEM14A, KAT2A, WFDC1, CCDC15, TMEM252, ERP29, DEFA4, GIMAP8, MAPK14, GNA11, UAP1, SERPINE3, ZNF749, ZBTB32, UCK1, TIGD3, RPS6KB2, RIF1, LLGL2, SCN11A, CYP4A22, RPL12, MT3, PKD2, MYL7, HSPA12B, SLC38A12, BLTP3A, ACACA, ZNF677, USP14, TMEM74, REXO1, PRLR, DIS3L, ELOB, SLC6A16, L3HYPDH, MEPE, BTBD10, GBP1, MRPL30, TSC1, JUND, ADIPOR1, MLLT3, MXRA7, MT1E, SVIP, SLC18B1, USP16, PALM, C15orf40, ZWILCH, LIG3, SNAPC5, LIN28B, MCCC2, RPS6KA2, GABRD, LMTK1, GGCX, PCDHB15, SAV1, COQ9, SAT2, NAXE, LPAR3, PDE2A, TTLL12, RPS18, AP2B1, CYB5B, RSPO3, KIAA1671, SULT1C2, SNCAIP, TRAP1, MAEL, GALNT14, NDUFAB1, ADARB1, IVD, CXCL8, BTF3, TSPAN11, SCUBE1, FGFRL1, BRPF3, SLA, DOCK4, ZNF277, SIGLEC9, LURAP1L, GGACT, GTPBP10, DDHD2, CFAP53, RMND1, HEG1, GRSF1, TIMM13, DUSP16, MAMDC4, BMPR1B, VPS25, ROGDI, VIM, HSPB7, APOA1, SPRED2, GMFG, PGAM1, GALK1, DCST2, ATAD3B, PCDHB10, COMMD8, MTG2, CSTF1, WWP1, SCFD1, ZNF576, PNMA1, PRDX2, GCK, TEX261, CRYAB, MED24, PDK1, ZNF260, CDC42EP5, SUPV3L1, NKAIN2, TMEM245, PDXP, EFCC1, TRMT44, SPAG7, NAIP, CNTROB, PURG, ACOX2, SP3, ZNF7, CLEC4M, ZNF485, SPSB4, RPL8, PACRG, CDC25B, HRCT1, CADPS, MAP3K11, LCN8, MATN3, ST3GAL3, PSMG4, HSPB1, ZNF804A, ZNF608, MADCAM1, LIN7B, TOP3B, ARL14EP, XPR1, RPS6KC1, SIKE1, SELENBP1, MYOZ3, NRBP1, PRSS55, LST1, FABP1, DDX11, ZNF821, MDH1B, CCL3L1, TNNT1, RAD54L2, ITGA3, UBE2D4, ERCC8, ATP8B2, EIF4G2, PTMA, TMEM116, ZNF35, CLEC4A, ABCB10, BSG, MAP2K6, PLCD1, UFSP2, GRM3, THNSL2, FAM177A1, GJD2, MYLK2, ARAP2, ALG8, MICB, CD48, MRI1, TSEN15, ADAMTS16, CAV1, HEXD, TSTD2, EFCAB5, NTPCR, CNDP2, APPBP2, DEFA3, TH, BICDL2, CD320, AURKA, TMEM70, TXN2, CLEC18A, HDAC11, MDP1, CDS2, SUCLG1, KCNIP4, LZTR1, ZNF543, AP2S1, SNAPC3, PRR12, PLSCR1, INTS12, CHST5, LDB3, SCN2B, SLC2A14, FAM241A, THRA, KDM1A, STX17, SLC41A3, HAS2, MRE11, KL, TMEM156, SLC5A9, OAS3, S1PR4, DFFB, RFC4, NOP14, MCOLN2, TSGA10, SUCLA2, BEND3, ETS2, FEZ2, BID, CEND1, GARIN5B, HSDL1, SHISA3, LRTOMT, CLN8, GLIPR1, TONSL, RNF123, KLF6, ZRANB1, ASB8, MYO6, FGF9, EVPL, AREL1, INKA1, C22orf15, GORAB, NCOA1, PPM1H, UPK1A, HBA2, SH3BGR, SERF1B, SCGB3A1, TUBGCP2, TCTN3, ADAMTS13, CCDC178, OR8S1, ADCY6, RPS6, PPP2R3C, SHF, ASCC3, DFFA, ZIC5, ABCC5, MGRN1, ZC3H12A, VPS41, TUBB1, CMBL, COL28A1, GFUS, FGF11, CACNG1, ARHGAP25, MAMSTR, NCAM2, SVBP, CTSF, ZNF385A, ADD1, SGCB, TRPM7, ELAC2, NCLN, PRXL2A, SH3BGRL2, TRAPPC3, SCAMP2, IBA57, HAS1, UPP1, RAI14, TBC1D20, GLT1D1, ODF1, XRCC4, CPSF1, PTP4A3, GRIN2A, FAM161B, XPC, ABCF3, CNGA3, ZNF257, SLC4A8, PIDD1, FOXN3, RNF32, TOM1L2, SDK1, RHOD, RASD1, KLRC1, IFITM2, CRTC2, ZNF34, AIFM2, PI16, ACAT2, CISD2, CAPN5, HECTD1, ACRV1, LY6E, DPP8, TRIM11, UBA52, OGFRL1, CEPT1, TRIM73, FAM171B, FAM110A, WNT16, GPR135, AKR1C3, CACNA2D3, LAMTOR3, AHI1, TMC4, SYNGR1, FGD5, USP42, SUSD2, ZNF593, ZNF471, LRRC8D, CEACAM4, MSRB2, TMEM216, PMFBP1, ACBD6, RNF31, CHST15, ZFP69, SRD5A3, SGK3, RC3H1, PTTG1, PHF20, GREM1, RNF24, ATG5, DYNC2LI1, SOCS5, DENND4C, TMEM176B, ELP3, ADAMTS3, C1GALT1, BAIAP2L1, FGFR1OP2, ABCC8, NOL4L, ERC1, CDKN2D, ITPR1, FBXO25, LRRFIP2, ANO10, IQCN, ZNF585B, MOBP, RC3H2, FHIP2B, ZNF606, CCZ1, MRC1, SLIT2, HFM1, RASAL1, FANCE, C1orf21, TMEM50B, IDUA, SLC1A7, ALG10B, CARMIL3, ZNF713, CD68, PPCDC, CHERP, METTL16, PRCP, SYNDIG1, RBM6, IFT46, SMARCD1, COG5, RSPH10B, COMTD1, ACOT4, MAMDC2, PLEKHH2, PSMG1, JOSD2, EIF2D, LMAN2, HRC, HERC6, DRD3, PTGFRN, CYFIP2, ZNF280B, NAP1L5, HEATR1, HSDL2, GAPDH, POMT1, EMSY, ADAMTS18, FMO2, RNF212, PGD, MMP9, RALYL, CCR6, PID1, EFCAB13, ADAMTS14, ADCY10, CIAO2A, NAB1, MFAP2, CDK5RAP3, SLK, QSER1, GREB1, SPOP, RPL10A, HBA1, MLKL, USP39, HNF4G, PCP4, PACS1, HMX1, PIGO, ZNF189, KCNQ3, N4BP2, MAL2, RTN4, MLC1, KCNF1, ATG10, H2AZ1, DCAF6, SCN1B, RIGI, UBE2E2, GNAL, PPP2R1B, TBC1D31, SLC4A3, OLFML3, CCDC138, CCDC47, USP33, GLI4, H3-3A, KLHL2, LDLRAD4, PISD, EAF1, TFB1M, AHSG, VWDE, CHST9, ADAMTS17, RAB6A, GFOD1, ZNF554, PLEC, CRISPLD2, ENTREP2, KLK5, C19orf44, PRAP1, FCN1, DPY19L2, CLIC5, RGS8, ARL17B, SLC60A2, IFNAR1, ARHGAP45, TSPO, AKAP3, HELLS, NGLY1, FOXJ3, GCN1, ALX3, ADAM21, AZI2, DNAH7, SHBG, QRSL1, SFPQ, EXOC3, TMEM242, GPA33, TMEM151A, PTPN20, INSL3, CORO2B, ZNF880, TBKBP1, ZNF202, MATCAP1, TAS2R14, EIF2AK1, IFNLR1, COX6B1, DAPK2, ZNF251, CHRNA2, WDR4, WBP2, LGALS7, RBP1, GPX4, F2RL1, GET4, GUCA1B, FCRL6, CALM2, DBX2, ZNF696, SLC23A1, C2orf80, DNM1, TENT4A, CRCP, IFRD2, IL1R2, PDZRN4
